Paper: PMC7269045
Gene lists read by software from the paper's tables and supplementary files (Rummagene). Names were converted to human gene symbols, whatever the organism studied; row order is not kept.

Column: IDRD_27_1760961.nxml--Formulation
Caption: a mixture design was used using Design Expert® software Trial Version. As shown in **Table 5**  Composition of various SMEDDS formulation suggested by Design Expert® in the study and responseX1 (%)F1F2F3F4F5F6F7F8F9F10F11F12F13F14
Genes (10): ATP5PF F10 F11 F12 F2 F3 F5 F7 F8 F9
